Paper: PMC12142561
Gene lists read by software from the paper's tables and supplementary files (Rummagene). Names were converted to human gene symbols, whatever the organism studied; row order is not kept.

Column: mmc2.docx-4-Model
Genes (5): C2, C3, C4A, C5, C6
